Paper: PMC6175149
Source: Rummagene, which extracts columns of genes from supplementary tables. Genes are given as human symbols even where the study used another organism, and not in the table's order.

Column: LIV-38-1812.nxml--Gene_A
Caption: A total 7**2**  The 19‐gene‐pair signature for early diagnosis of HCCCHST4PHF11PROM1AGO3PTBP3MAPRE3RHBDF1CTF1PRF1MCL1
Genes (19): ACTR5, CDCA4, CHAF1A, GADD45GIP1, GLUD2, HMGN1, HNF1A, KHDRBS3, LIN7C, LSM5, MOSPD2, NKRF, PCOLCE2, RRAGD, SMC4, TBCE, TMEM38B, TSNAX, VAT1

Column: LIV-38-1812.nxml--Gene_B
Caption: A total 7**2**  The 19‐gene‐pair signature for early diagnosis of HCCCHST4PHF11PROM1AGO3PTBP3MAPRE3RHBDF1CTF1PRF1MCL1
Genes (10): AGO3, CHST4, CTF1, MAPRE3, MCL1, PHF11, PRF1, PROM1, PTBP3, RHBDF1
